Paper: PMC3027091
Source: Rummagene, which extracts columns of genes from supplementary tables. Genes are given as human symbols even where the study used another organism, and not in the table's order.

Column: 1750-1172-6-2.nxml--Candidate_genes
Caption: 1 and 38 controls for the candidate genes FAM86D, TCRA, ANKS1B and PRKG1 (Table **4**)  Summary of validation experiments for the candidate genesPRKG1FAM86DPOU5F1ANKS1BTCRA _probe1TCRA _probe2NIPBL
Genes (5): TRA, NIPBL, PRKG1, ANKS1B, POU5F1
